Paper: PMC3580514
Gene lists read by software from the paper's tables and supplementary files (Rummagene). Names were converted to human gene symbols, whatever the organism studied; row order is not kept.

Column: ar4040.nxml--Symbol; ar4040.pdf-9-Symbol
Caption: our findings and exclude the possibility of any quantification differences arising from SILAC labeling [**2**]  Extracellular proteins modulated by chondroitin sulfate treatment in IL-1β-stimulated chondrocytesCFABMFGMTARSHC1SCO3FINCMMP1C1RMMP2CH3L1CLUSMMP3GDNQSOX1PRG4TSG6B2MGTSP1
Genes (12): MFGE8, MMP2, TNFAIP6, MMP1, MMP3, QSOX1, C1R, C1S, ABI3BP, PRG4, FN1, CFB
